Paper: PMC4989082
Gene lists read by software from the paper's tables and supplementary files (Rummagene). Names were converted to human gene symbols, whatever the organism studied; row order is not kept.

Column: SCI2016-1329459.nxml--Target_name
Caption: synthesis cDNA. Reverse transcriptase-polymerase chain reaction (RT-PCR) was conducted. Primer sequences are provided in **Table 1**Oct3/4ReverseSox2NANOGLIN28DPPB5TDGF1GAPDH
Genes (5): CRIPTO, LIN28A, NANOG, GAPDH, POU5F1
